Paper: PMC10227573
Source: Rummagene, which extracts columns of genes from supplementary tables. Genes are given as human symbols even where the study used another organism, and not in the table's order.

Column: Table1.XLSX-Sheet1-Couple_ID; Table1.XLSX-Sheet4-Couple_ID
Caption: Click here for additional data file
Genes (36): RPL10 RPL11 RPL12 RPL13 RPL14 RPL15 RPL17 RPL18 RPL19 RPL21 RPL22 RPL23 RPL24 RPL26 RPL27 RPL28 RPL29 RPL3 RPL30 RPL31 RPL32 RPL34 RPL35 RPL36 RPL36A RPL37 RPL38 RPL39 RPL4 RPL41 RPL5 RPL6 RPL7 RPL8 RPL9 UBA52
